Paper: PMC3440878
Source: Rummagene, which extracts columns of genes from supplementary tables. Genes are given as human symbols even where the study used another organism, and not in the table's order.

Column: v1.xml-Table_1-Chemokine; v1.xml-Table_2-Chemokine; v1.xml-Table_3-Chemokine
Genes (6): CCL1 CCL3 CCL5 CXCL1 CXCL5 CXCL8
